Source: Rummagene, which extracts columns of genes from supplementary tables. Genes are given as human symbols even where the study used another organism, and not in the table's order.

Genes (8): CAT CYBB GAPDH HMOX1 IL6 NOX4 SOD1 SOD2
Column: Table_1.DOCX-0-Gene
Caption: the relative Ct method and normalized to the internal control, glyceraldehyde 3-phosphate dehydrogenase. See **Supplementary Table 1**  Click here for additional data file

Paper: PMC9280056
